Paper: PMC10640748
Gene lists read by software from the paper's tables and supplementary files (Rummagene). Names were converted to human gene symbols, whatever the organism studied; row order is not kept.

Column: 12920_2023_1710_MOESM2_ESM.xlsx-ST1-Unnamed_6
Caption: (P < 5e-8). As genetic confounding may bias MR estimates if SNPs are correlated [**2**]  Additional file 2: Supplementary Table 1. Traits considered as exposures in the analysis of BMI-associated proteins on DVT. Supplementary Table 2. Traits considered as exposures in the hypothesis-free MR analysis. Supplementary Table 3. MR analysis of BMI-associated protein levels on DVT. Supplementary Table 4. Secondary hypothesis-free analysis of traits on DVT with additional MR methods (where possible). Supplementary Table 5. SNPs for traits used in the MR analyses
Genes (23): DKK3 INHBC UNC5D LGALS3BP NCAM1 CRP SERPINE1 PTPRD C5 IGFBP2 GDF2 ESM1 PIANP NOTCH1 GHR SERPINC1 MET SHBG LEP CST6 WFIKKN2 IGFBP1 JAG1

Column: 12920_2023_1710_MOESM2_ESM.xlsx-ST3-Unnamed_1
Genes (14): WFIKKN2 FABP4 CST6 DKK3 GHR PTPRD INHBC CRP NOTCH1 SERPINC1 PIANP ESM1 SERPINE1 NCAM1
